Paper: PMC10557631 (part 2 of 6)
Source: Rummagene, which extracts columns of genes from supplementary tables. Genes are given as human symbols even where the study used another organism, and not in the table's order.

Column: media-1.xlsx-TableS8_-_TableS8_Gene_module_l-Unnamed_7
Caption: From 11 marmosets (**TableS1**)
Genes (740): ABCA3 ABCF1 ABHD6 ABL2 ACER3 ACIN1 ACTR3 ADAM10 ADAM12 ADAMTS12 AFF4 AFG2A AGAP1 AGMO AGPAT4 AGPAT5 AHCYL1 AIRIM AKAP6 AKAP9 AKTIP ALAD ALDH2 ALDH3A2 ALLC AMIGO2 AMN1 ANK3 ANKH ANKIB1 ANKMY2 ANKRD12 ANKRD27 ANKRD42 ANKRD44 ANKRD52 ANO4 ANP32A ANP32E ANXA5 AOPEP APBB2 ARAP2 ARFGEF1 ARFGEF3 ARHGAP24 ARHGAP29 ARHGEF6 ARID4A ARIH1 ARL13B ARMC2 ARSB ASXL2 ASXL3 ATAD5 ATG10 ATG13 ATG16L1 ATG7 ATP11C ATP6V0C ATRX ATXN2 AUTS2 AXL B3GALT1 BACE2 BAG4 BAZ1A BBX BCAP29 BCAS3 BCAS4 BCLAF1 BICRAL BMP2K BMPR1A BOD1L1 BORA BPTF BRD1 BRD4 BRD9 BRI3BP C10orf90 C19orf67 C2 C2CD5 C2orf68 C3orf62 C5orf34 C6orf89 C9orf85 CAMK1D CAPZA1 CAST CASTOR2 CCAR1 CCDC126 CCDC167 CCDC34 CCDC43 CCDC59 CCDC88A CCDC92 CCNT2 CD226 CD244 CDC14A CDC34 CDC42BPA CDC5L CDH8 CDK19 CECR2 CENPQ CEP120 CEP152 CEP250 CEP57 CERS6 CETN2 CFAP141 CFAP74 CFL2 CGAS CHD1 CHD7 CHIC1 CHMP2B CHRNA1 CHUK CIP2A CLASP1 CLK4 CLMN CMYA5 CNKSR3 CNNM2 CNOT7 COL19A1 COL28A1 COLGALT2 COMMD1 COMMD10 COP1 CPED1 CRCP CREB5 CRTC1 CRYBG3 CSF2RB CSRNP3 CTDSPL2 CTNNA3 CTPS2 CXXC5 CYB5R4 CYBC1 CYP2U1 CYS1 CZIB DAAM2 DCLK3 DCLRE1C DCPH1 DDX17 DDX18 DENND1A DHX15 DICER1 DIP2A DIP2C DLC1 DLG1 DLG2 DLG4 DNM1L DNM3 DOCK10 DOCK8 DTWD2 DTX3L EEA1 EEF2K EEIG1 EEPD1 EFHC2 EFTUD2 EGFLAM EIF3A EIF4G3 ELMOD2 ELOVL1 EMC2 EMCN EMID1 ENAH ENKUR ENO1 ENOX1 ENPP2 EP400 ERC1 ERICH5 ESCO1 ESF1 ETV6 EVI5 EXOC5 EXOC6B EYA3 FAF1 FAM111A FAM13A FAM13C FAM168B FAM169A FAM91A1 FAR2 FARS2 FASTKD1 FAT4 FBXL20 FBXL4 FBXO11 FBXO15 FBXO25 FBXO33 FBXO42 FCHSD2 FER FGR FHIP2B FLT4 FNIP2 FRMD4B FRMD5 FRRS1 FUT8 GAB1 GABARAPL2 GABPA GALK2 GALNT7 GARNL3 GART GCC2 GCLM GCSAM GFM2 GFRA1 GGCX GLIPR2 GLMN GLT1D1 GNA12 GNA13 GNG2 GNL2 GOLGA4 GOLGB1 GORAB GPALPP1 GPC6 GPCPD1 GPN3 GPR157 GPR37 GRIK2 GSPT1 GSTCD GSTM2 GXYLT1 HAT1 HAUS2 HBS1L HCN2 HCRTR2 HIF1A HIP1 HMG20B HMGXB4 HOMEZ HS6ST2 HSP90AA1 HTR1E HUS1 HUWE1 IARS2 ICAM3 IDE IFIT3 IFNAR1 IFT52 IFT81 IGSF11 IL17RC IL1A IL1RAPL1 IL1RAPL2 IL20RB IL4R INPP1 INPP5B INPP5F INTS3 IPCEF1 IPO11 IPO9 IQCB1 IQGAP1 IREB2 IRX1 ITGB4 ITSN2 JAZF1 JHY JMJD1C KANSL1L KAT6A KCNT2 KCNV1 KIAA1549 KIAA1671 KIAA1958 KIF13B KIF1B KIF23 KIF6 KIF7 KIN KLHDC1 KLHL24 KLHL28 KLHL38 KMT2C KMT2E KMT5B KRCC1 KTN1 LACTB2 LATS1 LCP2 LDLRAD4 LGALS4 LIN28B LIN7C LMBR1L LPP LRP11 LRRC8C LYAR LYZL4 LZTR1 MACF1 MAD1L1 MAGEF1 MAGI2 MAL MAML2 MAML3 MAN1A2 MAN2B2 MAP1A MAP1B MAP4K3 MAP4K4 MAP4K5 MAPK14 MARCHF8 MATN2 MCHR2 MCM10 MCM8 MDM4 MECR MED12L MGAT4C MICU3 MIGA1 MITF MLF2 MLLT3 MOBP MOK MPHOSPH10 MPHOSPH8 MSH3 MSLN MSRB2 MTDH MTERF1 MTMR8 MTSS1 MYH10 MYL11 MYLK MYO6 MYO9A N4BP2L2 NAA25 NANP NAV1 NCAM2 NCK1 NCOA2 NDRG4 NEDD4 NFASC NFAT5 NFATC2 NFE2L2 NFKBIA NHEJ1 NHLRC2 NHSL1 NKAIN2 NLGN1 NLRP1 NPAS3 NPC1 NPPA NRIP1 NSRP1 NTM NUB1 NUCKS1 NUDCD3 NUDT3 NUP42 ODF2L OGFRL1 OMA1 OPALIN ORC3 PANK2 PARD3 PARP14 PARP2 PAX6 PCDH7 PCDH9 PCGF5 PCYOX1 PDCD10 PDCD1LG2 PDE1C PDE4A PDE4B PDE4D PELI2 PEX5L PHACTR3 PHF20L1 PHLPP1 PHYHIPL PJA2 PLA2G15 PLA2G4A PLCL1 PLCXD3 PLD5 PLEKHA2 POLE2 POLE3 POLR2B POLR3B PPFIA1 PPIC PPIG PPP1R12B PPP1R21 PPP1R37 PPP2R2B PPP4R3A PREPL PREX1 PRICKLE2 PRKAR2A PRKCA PRKCQ PRKD1 PRKN PRNP PRP4K PRPF40B PSD3 PSEN1 PSMF1 PSPC1 PTCHD1 PTEN PTGES3 PTPDC1 PTPN22 PTPRD RAB11FIP3 RAB11FIP4 RAB1A RAB35 RAB3IP RAB8B RAD51B RAD54L2 RALGPS2 RARG RB1CC1 RBBP6 RBM43 RBM4B RCL1 RECQL5 REPS2 RESF1 RFX1 RGMA RGS20 RHNO1 RHOU RIN2 RIN3 RLF RNF144A RNF169 RNF20 RPA1 RRBP1 RSRC1 RTN4 RWDD1 SAMD11 SAMD12 SAMHD1 SCAF11 SCAI SCFD2 SCIMP SCIN SCLT1 SCMH1 SDE2 SEC62 SEMA5A SENP6 SERHL2 SESN1 SETD2 SETMAR SETX SF3A3 SFXN4 SGIP1 SGO2 SH3D19 SH3RF3 SHOC1 SHTN1 SIK3 SIN3A SIRAL2 SIRT1 SKIC3 SLC13A1 SLC16A4 SLC1A3 SLC24A2 SLC25A24 SLC25A26 SLC26A4 SLC29A4 SLC49A3 SLC49A4 SMAD4 SMARCA4 SMCHD1 SMG6 SMYD4 SNAPC1 SNW1 SON SORD SOS2 SP3 SPARCL1 SPIDR SPOCK3 SPRED1 SPTBN2 SPTLC1 SRPK2 SSBP2 ST6GALNAC3 ST8SIA1 STAG2 STAM STARD9 STIM1 STK17B STK3 STK32C STK4 STMP1 STN1 STX5 SUPT3H SURF4 SYNE4 SYNPO2L TADA1 TAF15 TANC2 TAOK1 TASOR2 TASP1 TAX1BP1 TBC1D5 TBC1D8 TCF12 TCTN2 TEPSIN TESK2 TESPA1 THAP9 THRAP3 TIMD4 TLCD4 TMCC1 TMEM102 TMEM116 TMEM131L TMEM132C TMEM178B TMEM237 TMEM41B TMEM62 TMOD2 TMOD3 TMTC2 TNIK TNR TNRC6B TOB2 TOP2A TPCN1 TPR TPST1 TREML2 TRIM33 TRIM35 TRIM44 TRIM9 TRIP12 TRMT5 TRPC4AP TRPM7 TRPS1 TRRAP TSHZ2 TSTD3P TTC28 TTLL4 TULP4 UBA6 UBAP2L UBE2E3 UBE2Q2 UBE3A UBL4A UBXN8 UCHL5 UHMK1 ULK2 URM1 USF3 USP28 USP34 USP42 USP44 USP45 USP9X UST UTP20 UTP3 VANGL1 VGLL4 VMP1 VPS41 VPS9D1 VWA8 WBP4 WDFY2 WDFY3 WDR19 WDR44 WEE1 WIPF2 WNK1 WNT2B WSB1 XPNPEP3 XYLB XYLT1 YEATS2 YWHAE ZC3H11A ZC4H2 ZDHHC20 ZDHHC3 ZDHHC8 ZEB2 ZFP90 ZFPM2 ZFX ZKSCAN1 ZKSCAN5 ZMYM4 ZNF18 ZNF217 ZNF224 ZNF282 ZNF354A ZNF44 ZNF451 ZNF485 ZNF518A ZNF536 ZNF566 ZNF571 ZNF580 ZNF605 ZNF606 ZNF618 ZNF771 ZNF789 ZNF79 ZNRF2 ZSWIM6 ZZEF1

Column: media-1.xlsx-TableS8_-_TableS8_Gene_module_l-Unnamed_8
Caption: From 11 marmosets (**TableS1**)
Genes (592): ABCB6 ABCC10 ABCC3 ABHD17A ACAP3 ACAT2 ACOT6 ACTR1B ACYP1 ADAM8 ADGRB2 ADGRF5 ADIRF ADRA2C AIMP1 AK9 AKAP7 AKT2 ALAS2 ALDH1L1 ALDH1L2 ALDOC ALKBH3 ANAPC11 ANAPC13 ANAPC2 ANAPC4 ANKK1 ANKRD37 ANKRD62 AP2S1 AP5Z1 APBB3 APH1A ARL3 ARMC8 AS3MT ATAD3A ATG4A ATG4D ATP11B ATP13A1 ATP5IF1 ATP6V0D1 ATP6V1C2 ATP6V1E1 ATP6V1G2 AUP1 B9D2 BANF1 BCAR1 BCKDK BET1L BEX3 BEX5 BHLHE22 BLVRB BMP5 BMPER BRAT1 BRPF3 BRWD3 BTBD6 BUD31 C19orf81 C1orf174 C20orf204 CA6 CALCB CALM3 CAMTA1 CANT1 CAPN14 CARD9 CASP6 CCDC85B CCRL2 CCS CCT7 CCT8 CDK4 CDK7 CENPC CEP44 CERCAM CHCHD1 CHCHD7 CHGA CHURC1 CISD1 CISD3 CLTB CLU CNBD1 COA3 COA6 COPRS COPS6 COQ8A CORIN COX7A1 COX7B COX8A CPQ CPSF4 CPT1C CRPPA CRTAP CRTC2 CTF1 CTNNB1 CTXN2 CUTA CUTC CYB561A3 CYC1 DALRD3 DAP3 DAXX DAZAP1 DBF4B DBP DCTN2 DCTPP1 DCX DDRGK1 DDX24 DDX50 DDX54 DEAF1 DERA DHDH DHPS DMAC2 DMAC2L DNAH10 DNAJA1 DPM3 DPP7 DTYMK DYNC1H1 EDC4 EHD2 EHHADH EHMT2 EIF1B EIF2A ELP3 EMG1 EPHB6 EPN1 ERCC8 ETFB EYA1 EYA2 F12 FAABTP FAIM FAM162A FAM24B FAM76B FANCC FANCF FARSA FASLG FASTK FASTKD4 FBLL1 FBRSL1 FHIP1B FKBP14 FKBP2 FLII FLOT1 FNDC3A FSAF1 FUS FUZ GAMT GAS2L1 GATAD1 GBA2 GCA GCN1 GET3 GLE1 GNG3 GNMT GNPAT GOLGA3 GOT2 GPR156 GPR162 GPRASP1 GPRASP2 GPT GRM6 GTF3C1 GUCY1A1 H1-3 H2AC7 HADHA HAGH HAPLN2 HAX1 HCFC1R1 HDDC3 HHIPL1 HINT2 HIP1R HNRNPA3 HNRNPF HRH1 HSD17B1 HYAL2 IAH1 IDO2 IGIP IGSF3 IL13RA2 IMP3 INAVA INPP5J INSYN2A INTS1 IQCH IRF2BP2 ITGB3BP ITIH4 JMJD4 KBTBD4 KCNF1 KCNG2 KCNJ8 KCTD20 KDM2B KGD4 KIAA1143 KIFC2 KLHDC3 KLHDC4 KLHL32 KPNA3 LAGE3 LAMB4 LARP7 LIN37 LINC02210-CRHR1 LMTK3 LRFN4 LRRC45 LRRC47 LRRC73 LRRC8E LSM1 LSM2 LSM6 LTBP3 LY6H MAEL MAGEH1 MAP1LC3A MAP3K2 MAPK13 MATN4 MBLAC1 MCEE MCFD2 MCM3AP MCOLN1 MCRS1 MCTS1 MDH2 MEA1 MED28 METTL13 METTL17 METTL25B METTL3 MIEN1 MIIP MIOS MIOX MMP23B MNAT1 MOSPD3 MPC2 MPND MROH2B MRPL11 MRPL17 MRPL2 MRPL21 MRPL24 MRPL33 MRPL34 MRPL58 MRPL9 MRPS11 MRPS18C MRPS21 MRPS22 MRPS25 MRPS34 MRTO4 MSL1 MT3 MTA3 MTSS2 MUTYH MYBL1 MYEF2 NAA38 NACAD NAIF1 NBAS NCBP2AS2 NDRG2 NDUFA2 NDUFA9 NDUFAF3 NDUFAF5 NDUFAF8 NDUFB11 NDUFS5 NDUFS6 NDUFV2 NGB NGRN NICOL1 NIPSNAP3A NIT2 NKIRAS1 NOCT NOD1 NOL11 NOP2 NOP56 NOPCHAP1 NPDC1 NPFF NPHS1 NPR2 NPRL2 NPY5R NR5A2 NRK NTHL1 NTMT1 NTPCR NUCB2 NXF1 OFD1 OXLD1 P2RY6 P4HTM PACS1 PAEP PAH PALM PANX1 PCP4 PCYT2 PDCD11 PDCD4 PDIA4 PEX11A PEX39 PFDN2 PGBDF PGS1 PHKA1 PHKA2 PHRF1 PIGL PIH1D1 PIH1D2 PIK3C3 PIN1 PISD PLAAT4 PLCH2 PLEKHA7 PLEKHG2 PMF1 PNPLA3 POLE POLR1C POLR3H POMT2 POU5F1 PPARGC1B PPP1CA PPP1R16A PPP1R7 PPP2R1A PRDX2 PRMT1 PRPF8 PRPS1 PRPSAP1 PRR19 PRRC2A PRSS38 PSMA6 PSMA7 PSMB3 PSMB4 PSMB7 PSMC1 PSMC2 PSMC4 PSMC5 PSMD1 PSMD4 PSME3 PTPMT1 PTS PUF60 RAB24 RAB33A RAB34 RABAC1 RAC3 RANBP1 RANBP10 RANBP3 RASGEF1C RBIS RBM34 RECQL REX1BD RHAG RHBDL1 RING1 RIPK3 RNF126 RNF185 RNF208 ROBO3 ROGDI ROMO1 RPS19 RSPH3 RSRC2 RTKN S100A3 SACK1F SAFB SAPCD1 SCAF1 SCARF1 SCNN1A SCRIB SCYL1 SDF4 SEC24A SELENOM SERPINI1 SEZ6L2 SF3B6 SIRT4 SLC17A4 SLC26A1 SLC35G2 SLC37A4 SLC39A10 SLC4A3 SLC5A4 SLC6A2 SLIRP SNAI1 SNAPC4 SOD1 SOHLH1 SORBS3 SPCS1 SPG11 SPMIP8 SPRYD3 SPTAN1 SRA1 SRM SRP14 SRP68 SRSF4 SRSF9 STAP2 STUB1 STX10 SUGP1 SUPV3L1 SUV39H2 SUZ12 TAF10 TBC1D17 TBC1D31 TBCB TCEAL2 TCEAL7 TCEAL8 TCP1 TCTN3 TDRD3 TEC TESK1 TEX11 TGM1 THAP7 THOC6 TIMM10 TIMM13 TIMM8B TIMMDC1 TM7SF2 TMEM126B TMEM132A TMEM141 TMEM202 TMEM223 TMEM267 TMEM69 TMEM70 TMEM74B TMUB2 TMX2 TNFSF14 TOE1 TP63 TPI1 TPRG1 TPRG1L TRAF2 TRAP1 TRAPPC2L TRIM23 TRIM26 TRIM28 TRUB2 TSG101 TSLIG3A TSTD1 TTC32 TTC9C TTL TTLL6 TUT4 TXNL4A UBB UBL5 UBTF UCKL1 UMPS UNC13C UNC45B UNC50 UQCC2 UQCC3 UQCC4 UQCC6 UQCRQ UTF1 UTP4 VARS1 VCP VPS11 VPS28 VPS51 VWA5B2 WDR13 WDR18 WDR46 WRAP73 XPO6 YIF1A YJU2 YTHDC1 ZBTB34 ZCCHC2 ZFR ZGPAT ZNF214 ZNF335 ZNF382 ZNF394 ZNF426 ZNF574 ZNF593 ZNF654 ZNF683 ZNF780B ZUP1

Column: media-1.xlsx-TableS8_-_TableS8_Gene_module_l-Unnamed_9
Caption: From 11 marmosets (**TableS1**)
Genes (591): ACACB ACBD6 ACLY ACOT9 ACOX3 ACSBG1 ACSL1 ADAMTS7 ADAMTSL1 AFG2B AGMAT AIF1L AK3 AKAP8 AKNA ANAPC1 ANGEL1 ANKRD10 ANKRD35 AP4E1 APPBP2 APTX AQR ARFIP1 ARHGAP22 ARHGEF2 ARHGEF5 ARMC12 ARRDC1 ARV1 ASMT ASNS ASPHD1 ATAD2B ATF2 ATF6 ATXN10 BANK1 BAZ2B BBS7 BCLAF3 BDKRB1 BEAN1 BEX4 BLTP3A BMAL2 BMS1 BPHL BTBD17 BTLA C11orf97 C13orf46 C16orf95 C19orf12 C2CD4B C2CD4D C2orf42 CAAP1 CAD CALR CAMK2N1 CAPRIN1 CARS2 CATSPERG CAVIN4 CBL CCDC12 CCDC125 CCDC171 CCDC69 CD320 CD38 CD58 CDC42BPG CDC50A CDIN1 CENPI CERKL CES2 CFAP298 CHD1L CHEK2 CHM CHRND CLCC1 CLCN5 CLDN15 CLEC17A CLIC3 CMA1 CMAS CMTM6 CMTR1 CNDP1 CNTRL COMMD5 COPS3 COQ2 COQ8B COX15 CPAP CPSF6 CRADD CREB3L2 CREBBP CRELD1 CRIM1 CSGALNACT2 CTC1 CTDNEP1 CTNS CWC27 CYB5R3 CYP46A1 DCAF4 DDX52 DDX6 DEFB124 DEFB136 DGKA DHX29 DIAPH3 DLL3 DLST DNAJC8 DNMBP DNTTIP2 DOLK DPP9 DRAM2 DRC7 DUSP11 DYNC1LI2 DYNC2H1 DYNC2I1 DYNLT5 EARS2 EBAG9 EFCAB13 EIF1AD ELAC1 ELOA ELP6 EMP2 EPSTI1 ERCC4 ERCC6L2 ERGIC3 ERMN ESYT3 ETF1 ETFDH ETNK2 EXO1 EXOSC4 EXOSC9 FAM110B FAM161A FAM193B FAM199X FAM221A FBXO36 FBXW9 FDXACB1 FES FGD1 FGL1 FHIP1A FHOD3 FLNC FMO3 FNDC1 FRMD6 FSD1L FSIP1 FYCO1 GALC GALNT6 GALNTL5 GAREM1 GATD1 GBA1 GCFC2 GDPD4 GEN1 GGA1 GGA3 GIMAP8 GK5 GNB5 GPATCH11 GPATCH2L GPR137B GPR19 GSR GTF2H3 GTF2H4 GTPBP1 HAAO HAUS3 HAUS5 HDAC10 HEATR6 HECTD4 HERC6 HGD HIF1AN HMG20A HMGCR HNRNPK HSF2 HSPG2 HTD2 HTR7 HTRA4 IDNK IER3 IFIT1 IFIT2 IFITM10 IGF2BP3 IGFALS IGSF9 IKZF2 IL17F IL17RA IL20RA IL37 IL6ST ING1 INO80D INPPL1 INTS11 INTS13 IP6K1 IQCE IQGAP3 IRS2 KCNQ1 KCTD8 KDM4B KDM5B KICS2 KIF14 KIF24 KIF3B KLC2 KMT2B KPNA6 KRI1 LARS1 LAT2 LCT LCTL LDAF1 LEMD3 LIMCH1 LINS1 LRCH1 LRP1 LRRC8D LRRC9 LSM14A LTN1 LXN M1AP MAGOHB MALT1 MAP2K6 MAPK8IP1 MAPKAPK5 MAPT MCAT MCM9 MCMDC2 MDC1 MDN1 MED15 MED4 MEI1 MESD METAP1D METTL14 METTL15 METTL22 MFSD6 MFSD8 MGME1 MICAL3 MINDY1 MIPEP MLH1 MOB1B MOCOS MOCS2 MON1B MORC4 MPHOSPH9 MPLKIP MRPL50 MTA2 MTFR1 MTM1 MXRA8 MYOZ2 NAP1L3 NAPB NCAPD3 NCR3 NDUFAF6 NEU4 NF2 NFATC4 NFE2L3 NGLY1 NIF3L1 NIT1 NKAPL NLRP5 NOP9 NOX1 NPW NRDE2 NREP NSUN3 NSUN6 NSUN7 NT5C2 NUCB1 NUDT17 NUDT6 NUFIP2 NUP50 OLA1 OLFM2 OPA3 P2RX7 P2RY10 PADI6 PAGE4 PALLD PALS1 PAPOLG PAPSS2 PAQR8 PARD3B PARP10 PARP15 PARP16 PATL2 PAX2 PAX5 PBLD PCF11 PCGF2 PDCD7 PDLIM1 PDXDC1 PEDS1 PGAM5 PGAP2 PHC1 PHF12 PHF23 PIAS2 PIGQ PIK3CA PIWIL4 PKHD1L1 PLAT PLCG2 PLEKHH1 PLEKHM2 PMM1 PNMA1 POLI POPDC1 PPHLN1 PPIH PPIP5K1 PPP6C PPWD1 PRDM10 PRKAR2B PROCA1 PRPF38A PRR12 PRR3 PSD4 PSMD11 PTPN12 PTPRCAP PTTG1IP QTMAN R3HDM4 RAB29 RAB30 RAB40B RAB4A RAB7A RABEPK RAD17 RAD52 RALGAPB RAP1A RAPGEF1 RASSF1 RBL2 RBM19 RBM48 RBM6 RC3H1 RCAN1 RCBTB2 REST RFX7 RGN RGSL1 RHOA RIF1 RIPK1 RMDN2 RMND5A RNF121 RNF166 RNF187 RNF217 RPS6KA3 RTCA RTRAF RUSF1 SAP30BP SARAF SART3 SASH3 SCAF8 SCNN1B SCRN3 SDC4 SDHC SEC16A SEC31A SECISBP2 SELENOS SFRP4 SGCD SH3BP4 SHLD1 SHPRH SINHCAF SIPA1L3 SIRPA SKA2 SKA3 SLAMF6 SLC15A5 SLC18B1 SLC22A23 SLC22A3 SLC24A4 SLC25A35 SLC25A37 SLC25A42 SLC30A1 SLC31A2 SLC35B3 SLC35E1 SLC67A2 SMARCC2 SMG8 SMIM15 SNCAIP SNRNP35 SNX18 SORCS2 SPMAP2L SPPL2A STAP1 STARD4 STAT4 STIM2 STK35 STRN3 STX18 STX2 SWSAP1 SYNJ1 SZRD1 TAF5 TAF5L TAGAP TAPBP TBC1D13 TBC1D2 TBCEL TBCK TCEAL9 TCF7L1 TDRP TEFM THUMPD3 TIA1 TIMM23 TIMP3 TINF2 TJP1 TMA16 TMC4 TMC8 TMED2 TMED7 TMEM11 TMEM117 TMEM183A TMEM198 TMEM39A TMX1 TNFRSF10B TNNT3 TNS1 TRIM45 TRIM54 TRIM62 TRIR TRMO TRMT13 TRMT9B TSPAN1 TTC13 TTC4 TTLL12 TTLL9 TUBE1 TULP3 TXNDC16 TYW2 UBALD2 UBE2D4 UBN2 UCN UQCC1 USP8 UTP14A UTP25 UTS2B VASH1 VBP1 VCPIP1 VEPH1 VIT VPS35L VPS37A VRK3 VSTM4 VTA1 VWA2 WAS WBP11 WBP1L WFDC3 WNT16 WTAP XPA YIPF6 ZBTB20 ZC3H12A ZC3H13 ZFYVE16 ZIC5 ZKSCAN2 ZNF106 ZNF155 ZNF174 ZNF195 ZNF268 ZNF280C ZNF385D ZNF420 ZNF473 ZNF480 ZNF483 ZNF564 ZNF570 ZNF583 ZNF599 ZNF689 ZNF710 ZNF746 ZNF770 ZNF786 ZNF850

Column: media-1.xlsx-TableS8_-_TableS8_Gene_module_l-Unnamed_10
Caption: From 11 marmosets (**TableS1**)
Genes (573): AAAS AADAT AAK1 AASDHPPT AATF ABCB8 ABLIM1 ACAP1 ACBD4 ACSL3 ACSS2 ADCK5 AGO4 AGTPBP1 AJAP1 AKAP8L AKIRIN1 ALDH18A1 ALDH1A3 ALG13 ALG14 ALG2 AMACR ANAPC16 ANAPC7 ANTKMT ANXA4 AOC2 AP4B1 APBA3 ARGLU1 ARHGAP23 ARL14EP ASB7 ASF1A ASIC1 ASMTL ASPSCR1 ATF7IP2 ATG5 ATMIN ATOSA ATP7A ATP9B AVPI1 AVPR2 AZIN1 B4GALT5 BAG3 BBS2 BBS5 BET1 BIRC6 BLZF1 BRAP BRD10 BRD7 BRD8 BSDC1 BUB3 C2CD3 C6orf136 C8B CA9 CACNG7 CAMLG CAMSAP2 CAPN3 CASC3 CASZ1 CATSPER2 CCDC106 CCDC112 CCDC120 CCDC152 CCDC183 CCDC57 CCDC66 CCNG1 CCNL1 CCNL2 CCP110 CCSER2 CD46 CDH4 CDK1 CDYL CEP19 CERS3 CERS5 CFAP54 CHD6 CIART CLIP1 CLK1 CLK2 CLMP CLNS1A CLPTM1 CLTC CNP COA5 COLQ COPS8 CPLX4 CRB1 CREBRF CREBZF CROT CRYBG1 CSE1L CSTF2 DBF4 DCAF17 DCXR DDHD1 DDX11 DDX20 DDX39B DDX46 DDX47 DDX60L DELE1 DHODH DHX30 DHX38 DIAPH1 DIS3 DISP1 DLL1 DMRT1 DNAAF2 DNAJB14 DNAJC18 DNAJC25 DNTTIP1 DOP1B DPYSL4 DROSHA DYM DZIP1 ECI1 EDEM2 EDEM3 EIF2B2 EIF2B5 ELAVL3 ENTR1 EPG5 ERI2 ERLIN1 ERMARD ETAA1 EXOC7 EXOSC1 EXOSC8 FAM114A1 FAM135A FAM174C FAM184B FAM216A FAM219A FAM227B FANCL FAP FBF1 FBXO22 FBXO8 FCHO1 FGD2 FGF9 FLT3 FMO2 FMO5 FMR1 FNIP1 FUBP3 FZR1 GCKR GIGYF1 GLIS2 GMPPA GNG7 GOLPH3L GOSR1 GPR135 GPSM1 GRHL2 GRHPR GRID1 GRIN2C GTPBP2 GYG2 H6PD HACL1 HCLS1 HCRTR1 HDAC6 HDAC9 HDGFL2 HDLBP HEATR5B HECA HERPUD2 HNRNPAB HS1BP3 HSD17B4 IFT140 IKZF5 IL6R ILF3 ILRUN IMMP2L IMPACT JMJD6 KCTD3 KDM5C KDSR KEAP1 KHDC4 KHK KLF3 KLHL15 KLHL22 KLHL26 KLHL7 KPNA1 L3MBTL3 LAMC3 LAMTOR3 LAS1L LCA5 LIMA1 LIN52 LONRF1 LPCAT1 LRFN3 LRIF1 LRP3 LRRC43 LSM4 LUC7L MANEA MAP3K12 MAP3K7 MAPK9 MAPKBP1 MAPRE3 MBIP MBLAC2 MBOAT7 MCM5 MED8 MEGF9 METTL6 MEX3C MFAP3 MIB2 MICAL1 MICU2 MID1 MKNK2 MKS1 MNS1 MRNIP MSANTD3-TMEFF1 MTBP MTERF3 MTF1 MYF6 N4BP1 NAA35 NAA50 NAE1 NALF2 NANOS3 NBR1 NCOA6 NELFA NGF NID2 NIM1K NME5 NME8 NNAT NOL6 NOM1 NONO NOP14 NOXO1 NSMCE1 NSMCE4A NSUN2 NUBP2 NUDT5 NXPH1 OAZ3 OGFOD1 ORC4 OSBPL1A OSGEP OVGP1 OXCT1 PAIP1 PAPOLA PCDH10 PCDH19 PCIF1 PCTP PDCD6IP PDE10A PDE12 PDE6B PDHX PDS5A PEX14 PGP PHF10 PHF20 PHLPP2 PHTF2 PICK1 PIGA PIGH PIP4P2 PITHD1 PJVK PKP4 PLB1 PLEKHM1 PLSCR5 PML PMPCA PNISR PNPLA8 POFUT4 POGLUT2 POLR1D POLR3D PPA2 PPAN PPFIBP2 PPIL2 PPP2R5C PPP4R2 PPP6R2 PRDM2 PRDM5 PROX2 PRPF6 PTK7 PTPN23 PUS7 PUSL1 QSER1 RAB25 RAB28 RAB5A RABGEF1 RABL6 RAE1 RALGPS1 RASAL1 RASSF8 RBBP5 RBM10 RBM24 RBM5 RELL2 RFC3 RHBDD3 RHOBTB1 RHOT2 RIMOC1 RIOX2 RNF123 RNF135 RNF180 RNF44 RNFT1 RNPC3 RPGR RPRD1B RPS7 RPUSD4 RRM2B RRP36 RSRP1 RTF1 RWDD2A RYBP RYR1 S1PR4 SAAL1 SAMD4B SAMTOR SAP25 SCD SCFD1 SDAD1 SEC24B SEC63 SERAC1 SETD7 SF3B1 SFR1 SFSWAP SH2B1 SHANK1 SIRAL1 SKIC2 SKIC8 SLC17A7 SLC24A5 SLC28A2 SLC35E2B SLC38A6 SLC39A6 SLC39A9 SLC3A1 SLCO3A1 SLU7 SMARCB1 SNRNP70 SNX12 SNX19 SNX2 SNX9 SOX13 SPSB1 SRRM2 SRRT SRSF11 SRSF6 STAC STAT5B SUN1 SVOP SVOPL SYMPK SYNGAP1 SYS1 SYT12 SYTL1 TAF1B TAF4B TAF6L TARBP1 TBC1D12 TBC1D23 TBK1 TBXA2R TCFL5 TCP11L1 TENM4 TGFBR3L TGS1 THAP3 THG1L THOC1 THOC3 THOC5 TIAL1 TIMM8A TJAP1 TM9SF4 TMCO6 TMEM106B TMEM120A TMEM131 TMEM132B TMEM161A TMEM185B TMEM201 TMEM67 TMEM87B TMTC4 TNNI1 TNNT1 TNRC6A TNRC6C TNS3 TONSL TOPORS TPM4 TRADD TRIM39 TRIM58 TRIT1 TRMT1 TRMT6 TRPC5 TSC22D4 TSLIG3C TSNARE1 TTC14 TTC21B TTC23L TUBGCP5 TUBGCP6 TXNDC15 TYW5 UBAC2 UBAP1 UBE2B UBE3C UBOX5 UFSP2 UNK URB2 UROC1 USP35 UTP11 UTP18 VAC14 VAMP7 VARS2 VAV2 VDR VPS13C VPS37C VRK2 WDR33 WDR36 WDR41 WFIKKN1 XAB2 XPC XRCC2 YAF2 YARS2 YIPF1 YJU2B YKT6 YPEL2 YTHDF1 ZBTB35 ZBTB48 ZC3H7A ZCCHC9 ZDHHC18 ZDHHC6 ZFAND1 ZFP69 ZFYVE1 ZFYVE21 ZKSCAN8 ZMYM1 ZMYND8 ZNF226 ZNF236 ZNF292 ZNF341 ZNF347 ZNF414 ZNF415 ZNF441 ZNF454 ZNF517 ZNF527 ZNF549 ZNF586 ZNF614 ZNF652 ZNF658 ZNF687 ZNF74 ZNHIT2 ZNRF3 ZSCAN1 ZSCAN9 ZSWIM3 ZXDC

Column: media-1.xlsx-TableS8_-_TableS8_Gene_module_l-Unnamed_11
Caption: From 11 marmosets (**TableS1**)
Genes (525): A2M ABHD5 ACACA ACP6 ACTR1A ADAM9 ADGB ADGRG1 ADGRG6 ADGRV1 ADH7 ADM ADSL AEBP1 AK7 AKIRIN2 ALG8 ALK ALKBH2 ANGPT2 ANKRD18B ANO10 ANO6 ANXA1 ANXA2 AP3B1 AQP1 AREG ARHGAP33 ARHGDIA ARHGEF26 ARID5B ARL16 ARSI ASIC4 ASTN2 ATF3 ATP2B4 BAMBI BCL2L1 BCL2L12 BCL6 BGN BMP7 BTG3 C11orf24 C12orf56 C16orf89 C1QL1 C1S CABYR CACNA2D3 CACNG4 CADM1 CADM4 CAPN5 CAV1 CAV2 CAVIN3 CCBE1 CCDC107 CCDC197 CCDC27 CCDC32 CCDC80 CCN1 CCN2 CCN6 CD109 CD200R1 CD276 CD300LF CDH19 CDH2 CDK12 CDKAL1 CDKN1A CEP63 CFAP221 CFAP61 CH25H CHAC1 CHI3L1 CHL1 CHPT1 CHRDL1 CHST10 CHST12 CHST8 CLN6 CLRN1 CNIH1 CNIH4 COL13A1 COL4A1 COL8A1 COQ4 CORO1C COX5B COX7A2 CREB3L1 CREM CRTAC1 CRTC3 CRYAB CRYBB2 CTHRC1 CTNND1 CTNND2 CTTNBP2NL CXADR DAG1 DCAKD DCLK1 DDAH2 DDIT4 DDX60 DENND2A DHCR24 DHCR7 DHX57 DHX58 DIPK1C DKK1 DLG5 DTNA DUSP1 DUSP4 DUSP5 DUSP7 E2F3 EBP ECI2 EDNRB EFEMP1 EFEMP2 EGLN3 EGR1 EGR2 EHD1 EIF3B EIF4G1 ELK3 EMP1 EMP3 EN1 ENTPD1 EPHA3 ERBB2 ERBIN ERCC1 ERRFI1 ESR1 EVA1A F2R F3 FABP5 FABP7 FAM110C FAM167A FAM181B FAM228A FAM89B FBL FBXO9 FHL3 FIBP FLNA FOS FOSB FPGT FRMD3 FRZB FSCN2 FST FTSJ1 FXYD1 G6PC3 G6PD GADD45A GADD45B GALNT15 GALNT16 GAP43 GATM GBGT1 GDNF GFAP GGT5 GKN1 GLIS3 GPAM GPC1 GPT2 GPX7 GRID2 GTF2F2 GUCA1C GZMB HACD1 HAS1 HAUS6 HBB HBEGF HEATR9 HEBP1 HES1 HES2 HES7 HEY2 HEYL HMGCS1 HMGCS2 HMOX1 HOPX HSPA9 HTATIP2 HYAL3 ID1 ID3 IFIH1 IFRD1 IFT25 IGFBP3 IGFBP6 IGSF21 IL17B IL33 IL33R INHBA INHBB INO80E INSC IRAK2 IRF7 ISCU ISG15 ISG20 ISOC2 ITGA3 ITGA5 ITGAV ITGB1 ITPK1 IVNS1ABP JUN KCNK2 KCNQ2 KDELR3 KHNYN KIF17 KIF1C KLF6 KLK13 KLK6 KRTCAP2 LAMA5 LAMB2 LAMC1 LAP3 LBH LGI4 LGR5 LHX4 LITAF LMAN1 LMAN2 LMNA LOXL1 LRRC2 LY6E LYPLA2 MACROD2 MAFF MAN1C1 MAP2K3 MAP2K5 MAPKAPK3 MASP1 MAST2 MBD2 MCUB MCUR1 MDGA1 MED29 MFNG MFSD2A MIDN MKLN1 MKNK1 MLPH MMP28 MRPL40 MRPS6 MSMO1 MSN MTMR11 MVD MVP MX1 MX2 MXRA5 MYC MYO9B NAV2 NDUFA3 NDUFB2 NDUFB9 NES NFIA NLGN3 NLRC3 NLRC5 NLRX1 NME1-NME2 NNT NOAZFP NOVA1 NPTX2 NRCAM NTN1 OAS1 OAS2 OASL OCIAD2 OPTN OVCH1 OXTR P3H2 P3H3 P3H4 PACC1 PAPLN PARP12 PARP3 PARP9 PATL1 PCDH1 PCDHGA4 PCOLCE2 PDGFC PDGFRA PDLIM2 PDLIM4 PDLIM5 PDLIM7 PEMT PERP PFKFB2 PFKFB3 PGM3 PHF13 PIEZO1 PKN1 PLA2R1 PLAAT5 PLAU PLCD1 PLEKHA4 PLK3 PLOD3 PLPBP PODN PON2 PON3 PPARD PPFIBP1 PPP2CB PPP4C PRIMA1 PRKG1 PROS1 PRTG PRUNE2 PSMD6 PTP4A3 PTPRZ1 PTRH1 PTX3 PXYLP1 PYCR1 RAI14 RARRES1 RBBP7 RELN RETREG1 RGCC RHBDF1 RHOV RIGI RIOK2 RIT2 RNASE4 RNF8 ROBO1 RPF2 RPGRIP1 RPL17 RPL24 RSAD2 S100A1 S100A10 S100A14 S100A16 S100A6 SAMD4A SCAMP2 SCARA3 SCN7A SCN9A SDC2 SDC3 SDK1 SEL1L3 SERPINB1 SERPINE1 SERPINE2 SERPING1 SERPINH1 SERTAD1 SESN2 SGCE SH3RF1 SHANK3 SHC3 SHISA6 SHMT2 SIK2 SIL1 SLC16A8 SLC25A27 SLC25A33 SLC2A13 SLC30A6 SLC35B2 SLC35E4 SLC38A12 SLC39A14 SLC41A2 SLC4A7 SLC52A2 SLCO4A1 SMAD1 SMIM8 SMOC1 SNAI2 SNRPD1 SNX5 SNX7 SOAT1 SOCS2 SPATA20 SPRED2 SPSB2 SRL SRPX SRPX2 SRXN1 SSC5D SSH2 ST3GAL4 STARD13 STAT2 STK32A SYNPO2 TAB2 TAB3 TAPT1 TARS1 TCEANC2 TDRKH TEKT3 TENT5B TFPI THBS1 THBS3 TIMP4 TKT TMED10 TMEM106A TMEM114 TMEM205 TMEM43 TMPRSS3 TNC TNFAIP6 TNIP1 TOR2A TP53I3 TP53INP2 TPM2 TRAF3IP2 TRDMT1 TRIB1 TRIM8 TSLIG1 TTYH3 TUBB2B TUBB6 TWF2 TXNRD1 TYMP UBAP2 UBE2V1 UHRF1 USP4 VAMP5 VCL VPS18 VWA1 WASHC3 WDR1 WDR26 WNT7B WWTR1 XPNPEP1 YTHDC2 ZDHHC2 ZFAND3 ZFP36L1 ZNF207 ZNF235 ZNF256 ZNF384 ZPR1

Column: media-1.xlsx-TableS8_-_TableS8_Gene_module_l-Unnamed_12
Caption: From 11 marmosets (**TableS1**)
Genes (537): ABAT ABI2 ABLIM2 ACE ACHE ACTA1 ACTL6B ACTN2 ACTR2 ACTR3B ADAM2 ADAMTS3 ADCY3 ADORA2A AGAP2 AGAP3 AK5 ALCAM ALOX15 AMFR AMPD2 AMPH ANK2 ANKDD1A ANKRD33B AP2A1 AP2B1 AP3B2 AP3M2 APBA1 APP AQP3 ARHGAP35 ARHGAP36 ARHGDIG ARL8B ARPP19 ARPP21 ASH1L ASPH ASPHD2 ATG101 ATL1 ATL2 ATP13A2 ATP2A2 ATP2B1 ATP6V1B1 ATP6V1B2 ATP6V1C1 ATP6V1H AVP AZIN2 B4GALNT1 B4GALT2 B4GALT6 BAG5 BAIAP2 BAIAP2L2 BEGAIN BRSK1 BSCL2 BSPRY C1D C1QL3 C1orf52 C2CD2L C2orf80 CA4 CABIN1 CABLES1 CACNB1 CACNB3 CALY CAMK1G CAMK2A CAMK2B CAMKK1 CAMKK2 CAMSAP1 CAPRIN2 CARMIL2 CBARP CBLN1 CBX6 CCDC3 CCDC85A CCDC88C CCDC9 CCKBR CCM2 CD99L2 CDK17 CDKN2D CELF3 CELF4 CELSR2 CEP112 CGREF1 CHCHD6 CHN1 CIRBP CLIP3 CLSTN1 CLSTN3 CLVS1 CMIP CNIH3 CNKSR2 CNNM1 COCH COL21A1 COL5A1 COMP CORO2B CPNE4 CPNE5 CREG2 CRMP1 CRYM CST6 CSTF3 CSTPP1 CTIF CUL4B CYFIP2 CYRIA DACH1 DACH2 DACT3 DAPK1 DCK DDN DGAT2 DGCR2 DGKB DKK3 DLEU7 DLG3 DLGAP4 DLK1 DLK2 DLX6 DMXL2 DNAJC27 DNPH1 DOCK4 DPF1 DPP6 DPY19L2 DRD2 DRD3 DUOXA1 DUSP22 DUSP8 EEF1A2 EFR3A EFR3B EGR3 EGR4 ENO2 ENTPD3 EPB41L2 EPB41L4B EPHA10 EPHX4 EPS15 ESR2 ETS2 EXTL3 FAIM2 FAM131A FAM171B FAM3C FBLN7 FBXL17 FBXL2 FBXO3 FIG4 FILIP1 FKBP1A FLOT2 FMNL3 FOXO1 GABBR1 GABRA3 GABRA5 GAD2 GDAP1L1 GDI1 GEM GINS3 GIPC2 GNAL GNAO1 GNAS GNAZ GNB1 GNRH2 GOT1L1 GPD1L GPD2 GPI GPR158 GRB2 GRIA3 GRIPAP1 GRK3 GSTA4 GTF2I GUCY1B1 HCRT HDGFL3 HLF HPCA HRH2 HS3ST5 HTR6 ID2 IGSF8 IMMT INSYN2B IQSEC1 IQSEC2 IRGQ ISOC1 ITFG1 IZUMO4 JADE2 JAKMIP1 JPH1 KCNC4 KCNG3 KCNH3 KCNIP2 KCNMB4 KCTD17 KIAA0232 KIAA0753 KLC1 KLF9 KLHL13 KLHL14 KLHL2 KLHL23 KLK8 KRT80 L1CAM LAMP5 LGI1 LHFPL4 LINGO1 LMO1 LMO3 LNPK LPL LRFN1 LRP12 LYSMD4 LZTS1 LZTS3 MAGED1 MAL2 MALL MAN1A1 MAOB MAP2 MAP2K1 MAP2K4 MAP6 MAPK10 MAPK4 MARF1 MAST3 MATK MCHR1 MED27 MEIS2 MEIS3 MINK1 MLLT1 MME MN1 MPP1 MRAS MRPL37 MSANTD1 MTCH1 MTPN MUCL1 MYCBP2 MYO1A MYT1L NALCN NAPA NCDN NCOA1 NCOA7 NDFIP2 NDUFV1 NELL2 NEUROD6 NGEF NMRK1 NPM2 NPTX1 NR5A1 NRIP3 NRSN2 NRXN2 NSG2 NTS NUDT11 NYAP1 OCIAD1 OLFM1 OPRK1 OPRL1 OPRM1 OSBPL8 OTP OTUB1 PACSIN1 PARP6 PBX3 PCDHAC2 PCSK1N PCSK2 PCYOX1L PDE7B PDYN PEG3 PELI1 PELP1 PENK PFKP PHF24 PHLDB3 PHYHIP PIANP PID1 PINK1 PINLYP PINX1 PIP4K2B PKIA PKIG PLK2 PLXNA1 PMCH PMEPA1 PNPLA7 POMC PPP1R16B PPP1R1B PPP1R9B PPP2R2C PPP3CB PRKACB PRKAG2 PRKCG PRKCZ PRPF19 PRRT2 PSIP1 PSMD13 PTH2 PTK2B PTPN5 PTPRH PTPRN PWP1 RAB12 RAB15 RADX RAP1GAP2 RAPGEFL1 RASGEF1A RASGRP1 RASGRP2 RASL11A REEP2 RETREG2 RGS14 RGS9 RHBDD2 RIC8B RIMBP2 RIMS1 RIN1 RNF11 RNF128 RNMT RRAGB RSPO2 RTN1 RTN4R RTN4RL2 RUNDC3A SCAMP5 SCG5 SCN2A SCN2B SCN3A SCN4B SEMA3F SEMA5B SEMA6B SERINC1 SETD6 SFXN3 SGSM1 SH2D5 SH3GL2 SH3RF2 SHF SHISA7 SIX3 SIX6 SLC1A6 SLC22A17 SLC25A14 SLC25A22 SLC35D3 SLC4A10 SLC6A15 SLC6A17 SLC6A7 SLC7A8 SLC9A3 SLC9A6 SLIT1 SLIT3 SLMAP SMARCD3 SMIM43 SMYD5 SNAP25 SNAP47 SNAP91 SNCA SND1 SOAT2 SORBS2 SPAG4 SPEG SSBP4 SSC4D ST6GALNAC6 ST8SIA3 STRIP2 STUM STXBP1 STXBP6 SUSD1 SUSD4 SV2A SV2C SYBU SYN2 SYNDIG1 SYNDIG1L SYNPO SYNPR SYP SYT1 SYT13 SYT4 SYT5 TAGLN3 TAMALIN TEF TEKT2 TEX29 TEX35 TH THRA THRB THTPA THY1 TIAM2 TLK1 TM2D3 TMEFF2 TMEM130 TMEM158 TMEM255B TMEM35A TMEM59L TMEM9 TMPRSS4 TOMM70 TPD52L1 TPM3 TRAPPC3 TRERF1 TRIM3 TRIM46 TRIM72 TRIO TTC22 TTC33 TTC9 TUBA4A TUBB2A TUBG2 TUSC3 TYRO3 UBQLN4 UNC80 UNCX UPB1 USP11 USP2 VAMP4 VAT1L VAX1 VMA22 VPS37D VSNL1 VSTM2L WASL WDR47 WIPF3 WNK2 WNT10A WNT10B WSB2 XK YJEFN3 YPEL5 YWHAG ZC2HC1A ZMIZ2 ZMYND11 ZNF503 ZNF713

Column: media-1.xlsx-TableS8_-_TableS8_Gene_module_l-Unnamed_13
Caption: From 11 marmosets (**TableS1**)
Genes (528): ABCA5 ABCC8 ABLIM3 ABTB3 ADAMTS10 ADAMTS8 ADCY8 ADCYAP1 ADGRF4 ADGRL2 ADRA1B ADRA2B ADSS2 AFDN AGL AHSA1 AHSG AKAP14 AMER1 AMN AMOTL2 ANKEF1 ANKRD50 ANKS1A AP3S1 ARHGAP20 ARHGAP6 ARHGEF3 ARHGEF9 ARID1B ARK2N ARMC6 ARX ASGR1 ASGR2 ASS1 ATP2B2 ATRNL1 AXIN2 B3GAT2 B3GLCT B4GALT3 BARHL2 BCORL1 BDNF BHLHE40 BHMT BMAL1 BRF2 BRINP2 BRMS1L BTBD3 BTBD8 BTRC C12orf75 C2CD2 C8A CA10 CA11 CA8 CAB39L CABP1 CACHD1 CACNA1B CACNA1F CACNA1G CACNA2D1 CACNA2D2 CACNG2 CADM3 CADPS2 CAMK1 CAMK2D CAMK2G CAP2 CARMIL3 CARTPT CBLN2 CBLN4 CCDC136 CCDC47 CCNH CDC40 CDK5RAP1 CDK5RAP3 CDKL2 CDKL5 CDKN2A CDR2L CELSR3 CENPV CFHR5 CHAT CHGB CHODL CHRNA2 CHRNA3 CHRNA4 CHRNA5 CILK1 CIPC CIT CNRIP1 CNTN3 CNTNAP4 CORT CPLX3 CPNE6 CPNE7 CPNE8 CRHBP CRYBB3 CRYGD CS CSGALNACT1 CUX1 CYP1A1 CYP26A1 DAB1 DACT1 DAGLA DCAF6 DCBLD1 DENND2C DGKD DGUOK DHRSX DLD DLX1 DLX2 DNAJB4 DNAL4 DNHD1 DPCD DSG3 DUSP14 ECM1 EEIG2 EFCAB10 EFCAB5 EFHD2 EFNB2 ELAPOR2 ELMO1 ELOVL4 EMX1 ENOX2 ENSA EPHA5 EPHA8 EPN3 ERBB4 EREG ERICH2 ESRP1 FABP3 FAM117B FAM174B FAM237A FAM81A FBXO27 FBXW7 FEZF2 FGF13 FGF5 FHAD1 FHL2 FIBCD1 FNDC5 FOXP4 FRMPD3 GABBR2 GABRA1 GABRQ GABRR1 GAD1 GALNT14 GALNT17 GALNT18 GATA3 GBX2 GCG GDPD5 GFRA2 GFRA3 GFY GHRL GJD2 GOLGA7B GPR107 GPR22 GPR39 GPR83 GRIA1 GRIA4 GRIK1 GRIN2D GRIN3A GRIP2 GRM1 GSG1L GVQW3 HAPLN1 HBQ1 HCN4 HECW1 HIVEP1 HIVEP2 HMCES HPCAL1 HPGD HPSE2 HRH3 HS3ST1 HS3ST2 HSPH1 HTR2A ICA1 ICAM5 IFFO1 IFT57 IGFBP4 IL18R1 INSRR IPO5 IQCJ-SCHIP1 IRAG1 IRX5 ISM1 KALRN KBTBD2 KCNC2 KCNH1 KCNH2 KCNIP1 KCNJ4 KCNJ9 KCNK1 KCNK12 KCNK3 KDF1 KIAA0319 KIAA1217 KIFC3 KIT KLF10 KLHL1 KNDC1 KPNA5 KRT17 LDB2 LHX6 LHX9 LMO4 LMTK2 LNP1 LRFN2 LRRC4 LRTM2 LYPD6 LYPD6B MAGI3 MAP1S MARK1 MCF2 MCOLN2 MEF2A MEF2D MEPE MET METTL9 MICAL2 MKX MLIP MMD MMP15 MMP17 MPP7 MSC MTCL1 MTERF2 MTMR6 MYCN MYH6 MYO1B MYO5C MYPOP NAP1L1 NCALD NCK2 NECAB3 NECTIN1 NECTIN3 NGFR NHS NIPAL2 NKRF NKX2-1 NPAS2 NPTXR NPY NR1D2 NR2F1 NR2F2 NR3C1 NR3C2 NR4A2 NR4A3 NRN1 NSD2 NT5M NTAN1 NTN4 NTNG1 NTNG2 NTRK1 NUAK1 NXPH3 NXPH4 OLFML2B OPN1SW OPN3 OPN4 OSBP2 OSBPL9 OSTN OTOF OTOS OTUB2 OXSM PAK1 PARD6A PARP1 PATJ PCDH8 PDE1A PDGFD PDP1 PDS5B PDZRN3 PEA15 PIK3R1 PKNOX2 PKP1 PLAGL1 PLCB1 PLCB4 PLCH1 PLEKHA6 PLEKHD1 PLEKHG1 PLPPR3 PLPPR5 PNLIPRP2 POSTN PPM1J PPP1R17 PRAG1 PRDM11 PRDM12 PRDM8 PREP PRICKLE1 PRKCB PRKCD PRLHR PSEN2 PTER PTGER3 PTGFRN PTGS1 PTHLH PTPN3 PTPRK PTPRO PURG PVALB RAB17 RADIL RAPGEF2 RAPGEF4 RAPH1 RAPSN RASGRF2 RASL11B RASSF5 RBFOX3 RDH12 RERE RGMB RGS3 RGS4 RGS6 RGS8 RHCG RND1 RNF145 RORB ROS1 RPRML RSPO3 RTN4IP1 RUNX2 SATB1 SATB2 SBK1 SCN1A SCRT1 SDK2 SEC14L1 SEC61A2 SELENOF SEMA3E SEMA7A SEPTIN6 SETD3 SGCG SGPP2 SHD SHH SHISAL2B SIPA1L2 SLC12A1 SLC12A5 SLC12A8 SLC16A2 SLC17A6 SLC24A3 SLC25A17 SLC2A8 SLC30A3 SLC32A1 SLC33A2 SLC35F1 SLC38A11 SLC5A7 SLC60A1 SLC6A1 SMARCA1 SMARCA2 SMIM2 SNX16 SORCS3 SP9 SPATS2 SPATS2L SRPK1 SSBP3 SST ST6GAL2 ST7 STAC2 STC2 STEAP2 STRIP1 STX6 STYK1 SYNRG SYT17 SYT9 SYTL5 TACC3 TACR1 TAF4 TAFA2 TAFA4 TBP TCF7L2 TENM1 TIGD1 TINCR TLE1 TLE4 TMEM106C TMEM178A TMEM41A TOMM34 TOPAZ1 TOR1B TOX2 TPM1 TRAF6 TRAPPC9 TRPC3 TRPM8 TRUB1 TSC22D1 TSPAN12 TSPAN13 TSPAN14 TSPAN2 TSPAN5 TSPOAP1 TSPYL2 TTBK1 TTC7B TTC8 TTC9B TTI1 TVP23A UAP1 UBASH3B UFM1 ULK3 USF1 USH1C VAV3 VIP VIPR2 VSTM2A VWC2 VWC2L WIF1 WNT3 WNT4 ZBTB7C ZCCHC12 ZDHHC14 ZDHHC22 ZDHHC23 ZFHX3 ZIC1 ZIC3 ZIC4 ZNF185 ZNF365 ZNF385B ZNF84
